Paper: PMC12183908
Source: Rummagene, which extracts columns of genes from supplementary tables. Genes are given as human symbols even where the study used another organism, and not in the table's order.

Column: 12935_2025_Article_3861.nxml-Table_5-Gene
Genes (19): CARM1 DNMT1 DNMT3B DOT1L EGFR EHMT2 EP300 ESR1 ESR2 EZH2 KAT2B KAT5 NFKB1 NR1H4 PPARA PRMT1 SETDB1 SUV39H1 TNF
